Source: Rummagene, which extracts columns of genes from supplementary tables. Genes are given as human symbols even where the study used another organism, and not in the table's order.

Genes (37): TGFBI SERPINE1 PXDN SRPX CHI3L2 IGFBP3 MMP2 SOD2 TENT5A PYGL MYD88 IFI44 ECM2 RBBP8 CLIC1 VSIG4 CXCR4 FNDC3B NMI FCER1G HMOX1 PLSCR1 PTX3 IGFBP2 LY96 CD163 CD14 COL1A2 ABCA1 ALOX5AP GPNMB CFI MTHFD2 AEBP1 TIMP1 COL1A1 CD44
Column: 41598_2018_Article_33323.nxml--Gene_symbol
Caption: largest available resources that accumulates genomic, transcriptomic and methylomic data for several types of cancer5**4**  Parameters of gene symbol, Hazard ratio, p values, coefficients and 95% confidence interval of 38 genes according to Cox multivariate regressionABCA1AEBP1ALOX5APCD14CD163CD44CFICHI3L2CLIC1COL1A1COL1A2CXCR4ECM2FCER1GFNDC3BGPNMBHLA.DMAHMOX1IFI44IGFBP2IGFBP3LY96MMP2MTHFD2MYD88NMIPLSCR1PTX3PXDNPYGLRBBP8SERPINE1SOD2SRPXTENT5ATGFBITIMP1VSIG4

Genes (10): NUF2 PBK UBE2C MCM2 RFC4 TYMS TOP2A ZWINT MYC MELK
Column: 41598_2018_Article_33323.nxml--Hub_gene

Paper: PMC6180049
